Paper: PMC13633971
Gene lists read by software from the paper's tables and supplementary files (Rummagene). Names were converted to human gene symbols, whatever the organism studied; row order is not kept.

Column: 10495_2026_2447_MOESM1_ESM.docx-0-Protein_name
Genes (14): BCL2, CDK1, CDKN2A, E2F2, ERCC1, GAPDH, GPX4, IFI27, IGFBP3, MAP1LC3B, PARP1, PCNA, TOMM20, TP53

Column: 10495_2026_2447_MOESM1_ESM.docx-1-Gene_name
Genes (14): CDKN2A, E2F1, E2F2, E2F3, GAPDH, GPX4, IGFBP3, MRPL35, MRPL40, MRPS14, MRPS28, RUNX1, TP53, YAP1
